Paper: PMC11992867
Source: Rummagene, which extracts columns of genes from supplementary tables. Genes are given as human symbols even where the study used another organism, and not in the table's order.

Column: 41065_2025_Article_427.nxml-Table_1-Name
Genes (43): IL6 CDK1 CCND1 CYP1A1 PPARA HDAC1 MAPK3 NCOA2 ESR1 EGFR PPARG MMP1 RXRA NOS2 PRKACA JAK2 TGFB1 SIRT1 F2 PRKCA PTPN11 MTOR PIK3CA MAPK1 CASP8 AR PPP2CA MAPK8 PRKCD VEGFA CASP3 SRC MAP2K1 ITGB1 IRS1 RHOA JUN STAT3 TNF CREBBP MDM2 AKT1 CTNNB1

Column: 41065_2025_427_MOESM2_ESM.docx-1-Name
Genes (239): LIPA P2RX7 DGAT1 CYP1A1 FFAR4 CYP19A1 CDK2 JAK1 RARB NPC1L1 CYP26B1 ALOX5 AKT1 MAOA BRAF ADRB2 ITGB1 ADORA2A EPAS1 FGFR1 CPT2 FFAR1 MET PLA2G4A ENPP2 CTBP2 PTPN11 FLT1 MMP9 PPARA IRAK1 HK2 GSTP1 CCR9 DNMT3A PRKCE CDK4 IL6ST EPHX1 ALDH2 DPP4 JUN KDR FAP GSTM2 ARG1 NOS2 PPP2CA ALDH3A1 CASP3 NAMPT HSPA1A HSD11B1 NCOA2 RAC1 NFE2L2 ABCB1 PPARG NOX4 NOS3 ELANE CDC25A DRD2 PARP1 PIK3CB RHOA PRKAA2 AKR1B1 LGALS3 ADH1B MGAT2 GPBAR1 PRKAB1 GABRA2 EZH2 BIRC2 CETP PTPN1 PDE4A MERTK NR1H4 ADH4 LIPE ACACB PRF1 RBP4 HMGCR CCNB1 EGFR PPARD PLAU CCNA2 ABCC1 CASP7 CYP2D6 PIK3CA ADRB3 PTK2B CAT FABP1 AOC3 MAPK3 IKBKB ADRA2A IRS1 MAPK1 FASN CYP3A4 GRK2 PRKCD GPR55 CHUK ERN1 ACE MCL1 MMP2 AR DRD4 MGAM APP PRKCQ PRKCA MAPK8 MMP7 ABCC8 CCNE1 PDGFRB CXCR3 NR1H3 ICAM1 CCND1 ERBB2 CTSB NR1I3 AHR ATM FGF2 MAP3K5 MPO ALK MIF CNR1 CTSD CYP2C19 CASP9 PKM G6PD CYP51A1 LPL PER2 ADRB1 FOLR2 CACNA2D1 NLRP3 MAP2K1 PIK3CG GPR119 GCGR PTGS2 ESR2 CNR2 CXCR1 NR1H2 INSR GLUL AKR1A1 PEPD CD81 KIT HPSE NOD2 MAP3K20 MMP1 CYP2C9 AURKA RAF1 CPT1A GBA1 IGF1R MMP13 CES1 PTK2 PRKAG1 PRKDC CFTR MAPK9 BCL2 FABP4 CTNNB1 CYP2A6 CREBBP BCL2L1 MTOR ABCG2 ACACA CCR5 CD38 PRKACA IL2 PIM2 FGR IDH1 PLG MAPK14 FABP2 NQO1 HDAC1 CTRC CCR1 F2 CXCR2 FBP1 IL6 AURKB AGTR1 CYP17A1 PIK3CD ADH1A ESR1 JAK2 AKR1B10 MDM2 CDK1 ADH1C MMP14 CASP8 HDAC8 GCK MC4R MAP3K7 HDAC3 CES2 FDFT1 MMP10 HNF4A CYP1A2 NR1I2 ALDH1A1 FTO

Column: 41065_2025_427_MOESM2_ESM.docx-1-Name_1
Genes (239): CLK1 RARG ATR RGS4 SLC10A2 CYP11B2 KDM4E ADAM17 PTGER1 GABRA3 GRK3 SLC5A2 DRD1 PRKCB PGGT1B RARA MAOB HCRTR2 STAT3 XBP1 LPAR4 PLA2G1B SIRT3 ADRA2C TNNI3K OPRD1 SIRT1 PTGIR SLC6A4 NQO2 KCNA5 ST6GAL1 PTGER4 KDM4A GLRA1 PSENEN TPMT NGFR CA9 NR3C2 TGFBR1 SLC18A2 PRKCH TLR4 ADORA2B IMPDH2 AKR1C2 FABP3 KIF11 NR3C1 NPY5R SIRT2 CCNE2 NPY2R GABRB3 CCKBR ADORA1 GRM2 PPP1CA FNTA CLK3 LPAR2 COMT TLR9 FUT7 DYRK1A DYRK4 GABRA1 F2R PGR GABRB2 BRD4 S1PR1 PTGER2 S1PR3 MTNR1A TOP2A TYR BACE1 RPS6KA2 THRB HTR2A BRD2 HCAR2 TERT AKR1C3 TNKS2 CA6 DYRK1B CA4 MEN1 CLK4 TRPC3 HTR2B HTR6 PRKCG SLK PREP CA5A CTSL SLC10A1 TGFB1 TBXA2R ITK SLC6A15 PABPC1 LPAR1 PIM1 CSNK2A1 SLC6A2 CA13 SNCA TACR2 SYK POLB PTGS1 PTPN6 UGT2B7 TRPC6 LTB4R GABRG2 LPAR6 VEGFA AKR1C4 PDE4B ABL1 GABRA5 LCK GRM5 MGLL TGM2 APH1B SRC CTSG CA2 FYN GSK3B RGS8 VDR GRIK1 ACP1 GSK3A SLC6A9 XIAP TGFBR2 GRIK2 ASAH1 PAM PDE4D CA14 CDK5R1 LPAR3 PARP2 DHCR7 CRHR1 CA12 CHRM2 SLC22A6 MAPK11 YES1 CA3 FAAH CDC25B GRK5 CLK2 TOP1 VCP NCSTN AMPD2 PTGES ACHE TNF HRH4 TTR FKBP1A CDK5 PDE6D CTSK C5AR1 PDE2A LIMK2 F3 TNFRSF1A CMA1 BCHE CTSS CA1 PSEN1 CDC7 FABP5 FNTB APH1A CA7 PTPN2 CA5B BRD3 DRD3 MTNR1B HTR7 HSD11B2 OXTR AKR1C1 TSPO CSNK2A2 JAK3 TNKS LPAR5 TACR1 QPCT GRIN2B STS PFKFB3 DUSP1 HRH3 PDE10A SQLE TRPV1 TBXAS1 PTPRF HSD17B2 MST1R PTGDR2 GALR3 SIGMAR1 PRSS1 HCRTR1 SLC6A3 ALOX5AP CHRM5 ADRA2B ATP12A SERPINA6 XDH MAPK10 PSEN2 ADORA3 TRPM8 SREBF2 PTAFR

Column: 41065_2025_427_MOESM2_ESM.docx-1-Name_2
Genes (238): SAE1 MAP4K4 PTK6 CDK3 CSNK1D ZAP70 HSP90AA1 PDE3B CAPNS1 PDE4C ATP4A PDPK1 TLR7 ILK SRD5A2 MAP3K12 SETD7 DUT FPR1 NAAA ACLY ITGAL EPHA8 MKNK2 CAPN1 TNK2 EPHA4 HPGD TYK2 ROCK1 TRAP1 PAK4 DNM1 QPCTL MAP2 PDE11A RXRB NOD1 CDK9 PARP10 MCHR1 SLC5A1 CHEK2 GRIA1 CCNA1 ATAD2 NR1D1 PNMT DHFR THRA EGLN1 CHRM1 ITGB2 PDE7A TEK PDE3A EIF2AK3 DAGLA BMX HSP90AB1 MMP8 HDAC4 STK17B EPHB4 IDO1 HDAC2 GHSR PDE1B HSD17B3 GAK ACVRL1 HDAC10 UBA2 GLO1 NEK6 DUSP3 AKT2 UGCG CHEK1 HDAC6 CDK8 SLC9A1 BTK CHRNA7 KCNJ11 CCR3 GPR88 ROS1 TYMS HSP90B1 CDC42 ADAM10 CCNT1 FLT4 CTSE CYP26A1 EPHA1 PDE9A PLK1 AXL BRPF1 CSNK1A1 EPHA5 SPHK2 EPHX2 HPGDS IRAK4 ABCC9 PDE1A HTR1D PYGL EP300 WNT3A GABRA6 EPHB1 OPRM1 PDCD4 GLI2 HCK SCN4A TAS2R31 CCKAR F10 PIK3R1 BCAT2 TUBB1 BRD9 OPRK1 MMP12 TK1 CX3CR1 TBK1 NTRK1 TTK RPS27 HRH2 P2RX3 CASP1 KLK5 FES ADRA1B GPR139 MKNK1 CSK PI4KB PRKCZ QTRT1 MYLK HSD17B1 CCNB2 AVPR1A OPRL1 PKN1 EPHA3 LRRK2 ADRA1D TAAR1 PDK1 GRIN1 PLAT STK17A RORB BMP1 MAPKAPK2 HTR4 SCN5A ROCK2 F9 ABHD6 NOS1 ALOX15 LIMK1 FLT3 PGK1 NUAK1 SLC22A12 NEK2 EZR ATP4B SLC1A3 KCNH2 PLK4 SORD PLK3 BDKRB1 HTR2C RPS6KA3 CSF1R CYP11B1 CCNC CTSV EPHA2 REN LDHA ALOX12 CHRM3 OGT PLK2 AGPAT2 BAD EPHA7 SRD5A1 NCOR2 SMYD2 CDK7 EPHB2 SLC16A1 PDE1C CCNB3 HTR3A ESRRA CASP2 ADRA1A CCNH SOAT1 PIP4K2C SLC5A7 PORCN LYN ANPEP MME RPS6KB1 EDNRA CBFB PPIA EPHB3 MELK ESRRB PIM3 OXER1 MMP3 CHRM4 RET BLK PDE8B WEE1 GRM1 TYRO3

Column: 41065_2025_427_MOESM2_ESM.docx-1-Name_3
Genes (234): CDA PDE5A TNNT2 LNPEP MAP3K8 UBLCP1 NTSR1 PDGFRA EIF4A1 MAP3K9 SLC22A1 KCNN1 F11 RELA RASGRP3 FGF1 AMY2A DRD5 TRPA1 IMPDH1 TKT LTA4H H1-0 FPR2 KNG1 HIPK1 MPG HDAC9 ERBB4 SLC6A5 S1PR2 CAPN2 CFD TNNC1 ITGB7 SLC6A1 ECE1 DAPK1 GRIA2 RPS6KA5 GRIN2A FGFR3 CHRNA4 PTGFR SCN2A PHKG2 CDK6 GGH FKBP5 ALPL TDP2 SHH HK1 ACKR3 SLC28A3 TREH SHBG GRK6 RPS6KA4 PTP4A3 PRKD1 RORA HAS2 TUBB3 STK36 NR5A1 CALCRL HSD17B14 KDM5B P4HTM MPI ITGA4 HIPK4 RBBP7 SLC46A1 EPHA6 NAALAD2 MARK1 NR4A1 MAPT MAPK13 PHKG1 ATP1A1 SSTR2 ITGAV SSTR4 EDNRB SLC19A1 KMT5A RBBP4 PITRM1 GABBR1 CCR8 NPEPPS CCND2 TTL CBR1 LIPG TNNI3 HIPK3 DPP8 KCNMA1 PLA2G10 CHRNB4 STK10 PTPRS RORC CYP24A1 BACE2 HAO1 HTR1A PLEC RBBP9 MTAP EED XPO1 HDAC7 GC LAP3 CALM1 YWHAG INCENP CYSLTR1 ITGA2B CASR LSS LGALS9 MYLK2 TNIK CTSH NEK1 AMY1A LDHB P2RY12 FRK SERPINE1 PTPRC PLA2G2A BAZ2B SLC5A4 SCN10A EIF4H CAMK2G AVPR2 STAT5B ITGB3 MC1R DYRK2 PRLHR CHRNA6 WNK2 RXRA FUCA1 PPP2R5A DPP9 GART SCN9A MDM4 ABL2 ADA DAPK3 HSF1 ATIC TRPV3 CYP1B1 CAMK2B DDAH1 DYRK3 CHRNB3 DPP7 SSTR1 METAP2 SGK1 PTGDR PYGM PYGB CHRNA5 KCNA3 TACR3 SMO NUDT1 KCNN3 KCNK2 RXRG RPS6KA1 CCND3 SI OGA PPM1B CACNA1C TDO2 CDC25C KCNN2 PI4KA ADK PLA2G7 SLC29A1 PTGER3 SSTR3 GPR35 MC5R BAZ2A CHRNA3 GLI1 PGF FOLH1 PLA2G5 SUZ12 FOLR1 HDAC5 SSTR5 BDKRB2 APEX1 DHODH KLK1 FKBP4 KLK2 FPGS LACTB GYS1 SBK1 PNP SELE TXK CHRNA2 TAOK1 YARS1 HTR1B PCSK7 PLCG1 CHRNB2 OGFRL1 PPP1CC SCD

Column: 41065_2025_427_MOESM2_ESM.docx-2-Name
Genes (375): DNMT3B TICAM1 CALCR TNFRSF4 LGALS14 PTPN11 CD1D FBL ATP5F1B GTF2H1 SERPINF1 LOXL2 CCL4L2 IL3 CXCR4 GPX1 SERPINB2 KLB SQSTM1 NPPC AKR1B10 DICER1 TLR6 ABCA1 VTN AHCY NNMT CTSD TNFRSF10B PCSK9 ADIPOQ FOXO1 PPARD IL17A SIRT6 F2 AVP H4C1 FASN CD38 OR10A4 ADAMTS5 H4C5 H4C15 MTOR SYK RETN SESN3 MOK CPT1A PKM TNFAIP3 SART1 KLF4 MAT1A TGFB1 RORA MAP3K11 YAP1 FGF21 ELN GCGR UCP2 PIK3CG PNPLA3 AEBP1 H4C8 FBXW5 ACAT1 CD44 CYBB MOCOS H4C9 MMP1 GADD45A OLR1 TFF3 NLRP3 PF4 FAP H4C4 H4C13 ZGLP1 GSTP1 LEP CSF2 SMARCA1 LIPA FOLR2 ADH1C GIP ANXA6 JUN JCAD LRPPRC BCL2A1 SRSF3 SUV39H2 SAMM50 IGF1 APOB ADH4 ADORA2A SHH GSDMD CASP8 CMKLR1 CCR5 MAPK14 IBTK AWAT1 PPARA MGAT2 PRKACA SIRT1 INTU GLP1R TLR3 NR1H4 RUNX1 NCOA2 FGR SMPD1 B3GAT1 PLG NFE2L2 PRKCE MGAM ZC4H2 GPT JAK2 MMP9 SHMT1 CPA1 PIK3CA IL6 TXNIP LGALS3 ELOVL6 XPO4 AR ADH1A LDLR RDX ST3GAL4 CHIT1 SETMAR ALDH2 ALDH1A1 FGF19 H4C2 TRAF6 LGALS3BP SMAD4 HGF HSPA12A H4C3 TLR9 H4C6 MT1B TLR4 RTL1 SI MAP3K5 RAG2 XBP1 IL1B ESR1 IRS2 CCL4 CLU CYP2B6 FAT1 FNDC5 SEMA6A FABP4 EGFR CXCL10 DCTN4 GHR ARNT NMU SMAD7 PTPN1 PRDX4 IFNA1 MUC1 H4C14 SLC10A2 CXCL8 PNPLA2 SLC11A2 PRKCD ADAMTS13 IL1A PPARGC1B AKR1B1 PDK4 MTHFR ACE TMBIM6 PTEN CD40LG PLA2G6 H4C12 SMCP SFRP5 SREBF2 ABCB4 CISD2 GCG CAT HIF1A CCL4L1 CD40 LAMA1 PPARGC1A CD36 TNFSF13B SPP1 SMARCA4 ALDH1B1 LCN2 LBP NRF1 NR5A2 SLC17A5 ATN1 MYD88 MMP10 HAVCR2 TNF TLR2 TRIM69 TNFRSF6B GDF2 THRB ABCC2 PDE4A SLCO1A2 HCFC1 IL20RA HFE FBXW7 VLDLR SOD2 PRX ADRB3 CETP CDKN1A EHMT1 RBP4 CRP LOC102724197 GABPA MYOM2 MPO LUM PRKCA CCK GSTM1 GH1 SREBF1 RASSF1 PIN1 TM6SF2 PEMT PON1 STK11 ACSL4 BCAT1 RUNX3 IL4 AFP TNFRSF1B ESR2 ACO1 TCF7L2 SIRT3 IFNA13 CCL2 EIF2AK1 CYP1A2 PIK3CD LRPAP1 MAPK3 LPCAT3 AGTR1 IL33 MLYCD NOX1 DECR1 ELANE CTSB GGTLC1 CYP17A1 CD14 ADH1B CXCL5 GNMT GSTT1 ACACA MTTP MLKL HAMP HDAC3 CEACAM1 PLPP3 PSPH MAPK8 STAM SCARB1 TNFSF10 GPR119 IL22 SLC12A9 SELENOP TNFRSF1A NR0B2 HP LIF PPARG BHLHE23 DDC STC2 DPP4 AHR GDF15 SLC5A2 TRIB3 PTPA HMGB1 RAB5A WWTR1 LITAF ARID1A MC4R GSTA1 PRF1 GNE XPR1 ALDH4A1 STK24 AZGP1 RARRES2 GPBAR1 CLCN2 PIK3CB AGER ADRA2A KRT18 NUP62 MADCAM1 H4C11 TP53 NTS PHB1 MTDH ATM CYP2E1 E2F1 IKBKG SLC51A NQO1 ATF2 TRPC4AP RIPK3 KEAP1 AKR1A1 CFLAR FAS CCR2 COL1A1 TGM2 KHDRBS1

Column: 41065_2025_427_MOESM2_ESM.docx-2-Name_1
Genes (274): GPI ITGB1 GLUD1 CYP7A1 FN1 BGLAP CXCR5 UCHL1 CDKN2B KIT SNAI1 MGMT DDIT3 PSMD10 ZEB2 PDCD1 KRT7 MUTYH ERBB3 FTO XDH ALDH3A1 LMNA CYCS RAF1 COL3A1 AXIN1 XIAP PRDX1 MTUS1 SOS1 CDK4 PCNA CYLD SPINK1 SET CAMTA1 H6PD TIMP1 THBS1 CYP2D6 IGF2 CDKN1B RHOA TFAP2A KRT8 NOTCH1 ABCB1 TXN TREM2 DNMT1 EDN1 GCLC TFRC GNRH1 TNFRSF10A HDAC1 PTCH1 NR1H3 FHIT ANGPT1 ABCG2 SMAD3 HSPB1 TSC2 SERPINA3 GAPDH VEGFA TP73 TIMP2 SERPINA1 CCL3 IDH1 NPM1 ACTC1 GLUL CPT2 UGT1A7 BIRC3 ANXA2 CASP9 COG2 TGFA STAT1 TGFBR1 CDK2 MSR1 CDH2 SOCS1 ADIPOR2 CYP19A1 CREBBP PDGFB FGF2 PRKAG1 LRRC56 SPARC PTK2B EGR1 APOA5 CREB1 DGAT2 APOC3 MCL1 SOCS3 BIRC5 MMP13 CCL5 H2AC18 ANXA5 DNMT3A EPHX1 SHBG HSPA1A ACTB DEPDC5 PIGR CAV1 GHRL TCF4 IFNA2 ACTA2 ALOX5 PROM1 AGT FABP2 ALMS1 IL6R SULT2A1 HBA1 HSD17B13 IRF1 MDM2 PRKAB1 IL2 APP TYMP ST3GAL3 TSC1 ENO1 PLA2G4A POLG FLT1 NOS3 CYP2C19 CALCA ALPP SMAD2 HK2 NPPB DGAT1 EIF4EBP1 ICAM1 IKBKB EZH2 EPO CSF1 SKP2 AHSG SLC39A8 FOXP3 ADRB2 PLAU CES1 MAPK1 TWIST1 ANGPT2 CD34 NR1I3 PRKAA1 KRT19 PPIG PRMT7 RPS27A C3 HSPA4 SHC1 FOS TNFRSF11B EPCAM CYP2C9 RB1 GSR MKI67 PDGFRB IGF2R CCN2 TFR2 PRKAA2 VCAM1 FABP1 GCKR CD28 PRKN NFKB1 LPA MIF LCAT PRKDC PTK2 ENPP1 PLIN2 CHUK IGF1R NAMPT MTR SLC25A13 DIABLO PARP1 CEBPB EIF2AK2 VCP LIPE ABCB11 MLXIPL NME1 G6PC1 NFKBIA CEBPA KDR SP1 SLC2A1 PDGFRL CCR6 RXRA LOX GNAS FGFR1 MBOAT7 ABCB7 DPYD RARB CSF3 CASP7 PSMD2 CCNB1 SCD CD274 CNR1 CBS TUG1 ABCC1 NUS1 CYP2C8 CCNA2 TGFBR2 NPY CXCL12 HNF1A MMP7 EPAS1 CDK1 SELE VIM TTR BAX HBB ENPP2 IGF2BP2 VEGFC JAK1 RAC1 BCL2L1 NOS2 BMP6 AREG MMP2 SLPI PHB1 PLAUR ZEB1 HMOX1 CP NR1H2

Column: 41065_2025_427_MOESM2_ESM.docx-2-Name_2
Genes (302): P2RX7 RRM2 RORC USP7 TRIM47 FDFT1 POLR2D WNT1 MAGEA3 EEF1A1 DLGAP5 TRIM33 ZP4 PER2 SLC8A1 MAGEA1 CTTN ABO FST SFRP1 URGCP URB2 MGAT5 DKK1 ADD1 TFDP1 CHP2 SF3B2 ATF6 PRDM2 CXCR6 STING1 MAD2L1 GNAI2 ACACB MAGEA4 ARC MT-CYB HPSE BMP8B URI1 CSN1S1 ZNF638 FGF3 C20orf204 ESM1 ALDOB RPTOR SLC9A9 SLC30A10 PALLD TWIST2 PDGFA TNFRSF12A NANOG INSIG2 PPP2CA TREM1 PTPRH RB1CC1 CYP2J2 SLC7A6 ITGA5 USF2 MACROD2 LAPTM4B GREM1 RAB11FIP4 CCR9 DGCR8 UBE2D2 OSMR YARS1 HEPACAM SCO1 FGFR4 PARVB ABCG1 NCOA3 BRF1 OSM S100A9 YWHAZ MST1 TSLP RBP5 TPX2 MECOM PYCARD SMURF1 SOST HS3ST1 STUB1 MMP11 ATP5F1E TRPV6 GFER SNTA1 HJV USF1 BHMT NCAN NOX4 TUBA8 DLC1 MDK PIM2 GRK2 TRPV5 ESRP2 LEPROT TRA2B RIPK1 ADIPOR1 TMBIM1 EDA SLC10A1 LCN1 UFC1 JAZF1 IFNL4 MAPK9 SMYD3 MICA ANGPTL3 PFKFB1 DYSF ABCG5 SUGP1 CBX4 MAGEC2 PRPF8 FAH DYNLRB1 FTH1 CCR1 CIDEC IL36A FGL1 ELK1 VSIG4 SH3BP5 CNR2 HTATIP2 YIPF1 GDF11 ETS1 SERPINA12 SACK1D CDH17 ARHGEF39 PINX1 RIOX2 E2F2 SH2B1 IL27 CCL20 ATP8A1 EIF2D SCAP RSF1 RBM39 UBB SLC4A2 PEG10 CAB39 PRKCQ TLR5 GPD1 NDUFA13 TCF7 ASS1 RCHY1 ITGA8 BCS1L ST8SIA1 AZIN1 ARG1 CASP6 LECT2 SERPINB3 HDGF PSD3 ACADVL MT-ND6 WDR1 SRA1 CACNA2D1 CCRL2 CXCR1 EIF2S1 GLYAT TP53BP2 CYP26B1 TTC36 ULK1 PODXL CLDN10 CTBP2 CTAG1B LOXL1 CXCL9 APOA4 MTA1 HSPA6 C1orf94 IFNAR2 IFNL3 MAP3K20 APOA2 TGS1 PZP LIN28B SALL4 TMSB4X ARRDC3 SLC25A27 KLRK1 DACT1 YY1AP1 TRIM21 COL13A1 PSG1 UCP1 NRG4 NDRG2 PLIN1 GATAD2A SAPCD2 STEAP3 GLS ST6GAL1 MT1G CPB2 LARP1 AIFM1 UBD UBQLN4 TIFA CDH4 PANX1 SAMD9L PSME2 SULF1 LATS2 MAP3K7 CASP4 ASPH DMGDH MAU2 PDGFC CPS1 FRZB CHST2 TBP ORM1 GOT1 CCNE1 NCOA1 FBP1 C14orf132 ABCG8 CRABP2 ARHGEF40 CCN1 CYBA SUFU LTBP3 ARRB1 RXRG LPIN1 INHBA IRX3 ATF4 RSPO3 ABHD5 STEAP4 SF3B1 GPR55 CXCL16 DYNLRB2 GPLD1 ANGPTL8 HOXA13 ZFP36 COPS5 PRDX5 BATF2 BBC3 PHF20 RHOC AQP9 AUP1 GRAMD1A CYGB UFM1 GPNMB ERN1 CDKN1C NOTCH4 CCL19 NPC2

Column: 41065_2025_427_MOESM2_ESM.docx-2-Name_3
Genes (324): EGF TCP10L LAT2 WRAP53 SLC18A2 IL23R TAGLN3 NAA40 SAA1 STS USP18 COL17A1 MET BCL2 CD81 ACER3 SLC40A1 ITPR2 FFAR4 NLRC3 INSR CD82 PSMD8 LPIN2 ERBB2 IL18 NOTUM NSMCE4A CDKN2A NFE2L1 HNF4A MAOA GPC3 GSTM2 TLCD4-RWDD3 PDE4A SESN2 HINT2 GJB2 CDKN3 SLC2A4 GPX3 PCK2 SNU13 IL13RA2 BSG IRAK1 LEF1 GCK FARP1 PSMD9 APOE USH1C CLOCK SORBS3 FAM3A FOXM1 SLCO1B1 IFNG MERTK PEPD DNAJC15 AOC3 UBXN1 JMJD1C ASPA DROSHA CDH1 NCAPH ARSH KLF6 HMGCR IL13 CLN5 SRC MVP FTL TNIP3 SLCO2B1 PNKD SOCS7 SUCNR1 ACADM DRD2 SLC22A5 IL6ST BCL6 DOK1 PRPSAP1 IGFBP2 RREB1 CD163 MCCC2 CFTR NRAS GSTA4 NPC1L1 FOXA3 ITGAX SEL1L3 CCND1 SH2D1A DUSP26 GRB2 TERT GPS2 PTX3 GOLM1 TRIM8 MMP14 TJP2 PSMD14 HEPN1 MKKS SLC44A1 CD68 ATP7B AOX1 TP53BP1 LPL STARD13 BRAF NSMCE2 SLU7 APOA1 FAM3B LAMC2 NCAPG2 SLC6A4 MYH9 HRAS DNAJA3 ADRB1 MCU CASP3 CXCR3 DDX60L CYP3A4 NSMCE1 CIDEB JRKL SOD1 SERPINB5 TOMM20 G6PD COX6B1 CDC25A ABCC8 SLC17A9 TMED2 HERC4 TIMP3 IL11 PKLR STAT3 TJP1 PHGDH ALB DNAJC12 POSTN MSBP2 FADS3 SLC23A1 REG3A CPQ PSMD3 SNCA HEXA IL12RB1 CTNNB1 MSBP1 GBA1 TFDP3 MEIS1 TEX36 INS ENG DEFA1 IDH2 PAH IL19 SLC6A3 LRP2 SNAI2 HSD11B1 SLCO1B3 DNASE1 UGT1A1 CNOT9 ALK CYP1A1 IL1R1 VPS37A SLC46A3 FZD7 VNN1 HDAC8 FOXO3 IL10 CRACR2A SLC27A4 ANXA1 TFEB PSMD11 NOD2 NR1I2 NCAPD3 CFAP52 MRTFA STMN1 PSMD5 ZDHHC2 TMEM176A ONECUT2 JAG1 SOX4 TIRAP AURKB IL1RN MAT2A CRELD2 FASLG SLC23A2 NUPR1 PRAP1 RDH5 TALDO1 CXCR2 AURKA MXD3 LIPC GRN MAP2K1 ECH1 C9orf78 NR1H4 PSMD4 ATP8B1 KCTD13 TTC39B LEPR ENHO LAMB3 MEFV NCAPD2 TMT1B NRP1 TF SLC22A6 PERCC1 PTGS2 IFNB1 FBXO30 NCAPH2 CNN2 ACOX1 MLH1 RNF114 PSMD7 BIRC2 GABRA2 ZNF267 PINK1 HPS1 AGA SLC11A1 NCAPG TACR1 CTLA4 BECN1 DRD4 SLC27A2 PSMD1 NONO SERPINE1 SPRTN AATF APOC2 APC BRCA1 MYC INSIG1 HSPA5 PHF2 PPARA PSMD12 SLC25A47 MECP2 CIDEA SDF2L1 EHBP1L1 CES2 MYCT1 IFNAR1 PSMD6 GALT CD80 EID3 IRF7 FFAR1 SLC3A1 KRAS FGL2 BID CREB3L3 RGS5 OPN4 CHD8 MSH2 AKT1 CTRC CYP2A6 IRS1 GLT1D1 WNT5A ABCC3 TNC PLPP5 PSMD13 TLL1 SLC27A5 GGT1 ECI2 PLIN5
